Paper: PMC12336724
Gene lists read by software from the paper's tables and supplementary files (Rummagene). Names were converted to human gene symbols, whatever the organism studied; row order is not kept.

Column: tau-14-07-2089-supplementary.pdf-0-Gene
Genes (33): ANAPC13 ATP6AP2 ATP6V1B1 B2M BAGE5 CA2 CALB1 CCDC13 CYSTM1 DEFB1 DHRS1 DUX4 ELOA2 FAM90A1 H4C4 HLA-A HLA-B HLA-E HOXD8 LGALS3 LYRM2 NDUFA5 OGDHL OR4F21 SPANXA1 SPDYE5 ST3GAL2 TBC1D3C TMA7 TTC33 UTF1 XRCC2 ZNF587

Column: tau-14-07-2089-supplementary.pdf-4-Gene
Genes (33): BAGE5 BST2 C1QB C1QC CD68 CITED2 CTSB DUX4 FAM90A1 FOXD4L5 H4C12 HLA-A HLA-B HLA-C HLA-DPA1 HLA-DPB1 HLA-DQA2 HLA-DRA HLA-E HLA-F HPGDS IFI27 IFI6 LGALS3 LYZ POTEG PTH1R PTPRC SPANXA1 STX1B TTC33 USP17L12 USP17L3

Column: tau-14-07-2089-supplementary.pdf-5-Gene
Genes (33): APOE B2M C11orf96 CD74 CTSB CTSS CXCL9 DHRS1 FAM90A1 FCN1 H4C4 H4C8 HLA-A HLA-B HLA-DPA1 HLA-DQA1 HLA-DQA2 HLA-DRA HLA-DRB1 IFI27 IFI6 LYZ MICALL2 MPEG1 NPC2 PIGR RASSF4 STAT1 TMA7 TMSB10 TRA2A TYROBP UMOD

Column: tau-14-07-2089-supplementary.pdf-8-Gene
Genes (26): APOC1 ATP11A ATP6V1G3 C1QB C1QC CD68 DUSP15 HOXD8 HSD11B2 IL4I1 LRRC75B LTF LYZ MAZ MICALL2 PTPRC PVALB RASSF4 SLC12A3 SLC34A2 SLC4A9 STC1 TMEM213 TMEM52B TSPAN7 TYROBP

Column: tau-14-07-2089-supplementary.pdf-9-Gene
Genes (33): ALDOB APOE ART4 BANK1 CCDC24 CD19 CD22 CTSB FBP1 FCMR FCRL1 FGB GLDN GPX3 GRAPL GSTA1 HLA-DQA1 HLA-DQA2 LGMN MS4A4E NIBAN3 P2RX5 PDK4 POSTN RASGRP2 RPS4Y1 S100A1 SERPINE1 SLC1A3 SNX22 SPIB STEAP4 SUSD2

Column: tau-14-07-2089-supplementary.pdf-10-Gene
Genes (30): ADAM15 BCAM CAVIN1 CD79A CD81 CHCHD2 CMAS CYSTM1 DDX3Y DSTN FGB GLUL HLA-DQA1 HSPB1 IL4I1 ITGA3 MCCD1 MCRIP1 MT1E MT1X MUSTN1 NNMT PPA1 PRKDC PRXL2A SERPINE1 SORBS2 SORT1 SPARCL1 TRAM1
